Paper: PMC12442740
Source: Rummagene, which extracts columns of genes from supplementary tables. Genes are given as human symbols even where the study used another organism, and not in the table's order.

Column: v1.xml-Table_1-Gene
Genes (20): ACTB B2M CLU F13A1 FTL GNAS HLA-E ITGA2B NAP1L1 NT5C3A OAZ1 OST4 PF4 PPBP PRKAR2B PTMA RUFY1 SPARC TAGLN2 TMSB4X
